Gene lists read by software from the paper's tables and supplementary files (Rummagene). Names were converted to human gene symbols, whatever the organism studied; row order is not kept.

Genes (10): AURKB BIRC5 CCNB2 CDC20 CDC45 CDK1 NUSAP1 PBK SPAG5 TPX2
Column: pone.0333509.s003.docx-0-MCC

Genes (10): AURKB BIRC5 CCNB2 CDC20 CDK1 KIF20A MCM5 MCM7 TK1 TYMS
Column: pone.0333509.s003.docx-0-MNC; pone.0333509.s003.docx-0-Degree

Genes (10): BIRC5 CCNB2 CDC20 CDC25A CDK1 KIF20A MCM7 MYBL2 TK1 TYMS
Column: pone.0333509.s003.docx-0-EPC

Genes (10): AURKB BIRC5 CCNB2 CDC25A CDK1 KIF20A MCM3 PTEN TK1 TYMS
Column: pone.0333509.s003.docx-0-Closeness

Genes (10): CD44 CDK1 H4C6 IL1B KIF20A MCM3 PTEN RNASEH2A TPX2 TYMS
Column: pone.0333509.s003.docx-0-Betweenness

Genes (10): BIRC5 CDC20 CDC25A CDK1 H4C6 KIF20A PAICS PTEN SPAG5 TYMS
Column: pone.0333509.s003.docx-0-Bottleneck

Genes (10): BIRC5 CD44 CDK1 CTLA4 H4C6 IL1B KIF20A PTEN RNASEH2A TYMS
Column: pone.0333509.s003.docx-0-Stress

Genes (14): AURKB BIRC5 CCNB2 CDC20 CDK1 FOXC1 GATA2 KIF20A PPARG PTEN RELA TK1 TP53 TYMS
Column: pone.0333509.s005.docx-0-Protein_Name

Genes (34): ANXA9 ATF3 CAV1 CD38 CDCA3 CDH1 CDKN1C CDT1 CXCR3 CYBB EGLN1 HSPA5 IFI27 IFI35 IFI44L IFI6 IL12A IL6 IRF7 ISG15 KCTD14 MX1 NFKB1 NR0B2 OAS1 PTGS2 SOCS3 STAT1 STAT2 SYK TNFRSF17 TNFSF13B USP18 XBP1
Column: pone.0333509.s010.docx-0-Gene

Paper: PMC12503274
